Paper: PMC2776064
Gene lists read by software from the paper's tables and supplementary files (Rummagene). Names were converted to human gene symbols, whatever the organism studied; row order is not kept.

Column: v1.xml-TABLE_II-Gene_Symbol
Genes (16): CCL2, CCL20, HIVEP1, IER3, IL6, LPL, MBD4, MT1G, MT1H, PPBP, SELL, SERPINB2, SIVA1, SLC39A8, TCEAL1, TNFSF8

Column: v1.xml-TABLE_III-Gene_Symbol
Genes (11): CCL2, CCL4, IER3, IL6, MT1G, MT1H, PPBP, SERPINB2, SIVA1, TCEAL1, TNFSF8

Column: v1.xml-TABLE_IV-Gene_Symbol
Genes (20): ACHE, ADA, APEH, CCL2, CCN4, ETS1, GMPR, GRIN2C, HAAO, IER3, LDOC1, LYN, MRAS, MT1E, MT1F, MT1H, NRAS, RELB, TCEAL1, UNG
